Paper: PMC11817647
Gene lists read by software from the paper's tables and supplementary files (Rummagene). Names were converted to human gene symbols, whatever the organism studied; row order is not kept.

Column: cells-14-00174.nxml-Table_1-Gene_Symbol
Genes (12): ACTB, PTGS2, IL4, VEGFA, IL10, IDO1, IFNG, PDGFB, TGFB2, IL6, NOS2, HLA-G
